Paper: PMC7366424
Source: Rummagene, which extracts columns of genes from supplementary tables. Genes are given as human symbols even where the study used another organism, and not in the table's order.

Column: Data_Sheet_1.docx-1-Reported_genes
Caption: using the Illumina 660W-Quad chips. The basic characteristics of study participates were shown in **Supplementary Table S1**  Click here for additional data file
Genes (11): ASH1L ZBTB20 BTN3A2 ATM PRKAA1 CUX2 PSCA ABO MUC1 CHD6 SPOCD1

Column: fgene-11-00679.nxml--Gene
Caption: GC susceptibility genes whose expression might confer GC risk (P < 1.0 × 10–3; **Table 4**)  Top GC-related protein-coding genes predicted by Sherlock integrative analysisTHBS3NOC3LGBAFBXO43DAGLBHAPLN4ZNF329
Genes (7): THBS3 HAPLN4 ZNF329 NOC3L FBXO43 DAGLB GBA1
